Gene lists read by software from the paper's tables and supplementary files (Rummagene). Names were converted to human gene symbols, whatever the organism studied; row order is not kept.

Genes (16): CXCL9, CXCL1, CXCL2, CXCL6, PPBP, CXCL14, CXCL3, PF4, CXCL10, CCL5, CXCL12, CXCL11, CXCL8, CCL2, CXCL5, CCL20
Column: pharmaceuticals-15-01293.nxml--Gene
Caption: and CXCL14 as well as collagen type I, III, fibronectin, Tissue Factor and α-SMA (**Table 1**)  Gene specific primer sequences and Tm used in this studyCCL2CCL5CCL20Collagen Type ICollagen Type IIICXCL1CXCL2CXCL3CXCL4CXCL5CXCL6CXCL7CXCL8CXCL9CXCL10CXCL11CXCL12CXCL14FibronectinGapdHTissue Factorα-SMA

Paper: PMC9611312
